Gene lists read by software from the paper's tables and supplementary files (Rummagene). Names were converted to human gene symbols, whatever the organism studied; row order is not kept.

Genes (6): BAG6, C6orf47, CLIC1, GPANK1, MSH5, PRB3
Column: 41598_2023_Article_31931.nxml--Group
Caption: quality of columns is mainly controlled by the uniformity of mixing. A total of 3**5**  Average and CV of UCS and cement content of single columnsG1G2G3G4G5G6G7

Paper: PMC10039061
